Paper: PMC8039455
Gene lists read by software from the paper's tables and supplementary files (Rummagene). Names were converted to human gene symbols, whatever the organism studied; row order is not kept.

Column: fphar-12-601561.nxml--Hospitals; fphar-12-601561.nxml--Code
Caption: general hospitals and 12 were children’s specialized hospitals (including seven maternal and children’s hospitals) (**Table 5**)  General information of participating hospitalsC1C2C3C4C5C6C7C8C10C11G1G3G5S1S3S4
Genes (11): BAG6 C12orf57 C2 C3 C4A C5 C6 C7 GPANK1 PRB3 PSMD1
